Source: Rummagene, which extracts columns of genes from supplementary tables. Genes are given as human symbols even where the study used another organism, and not in the table's order.

Genes (14): MS4A4A, ITGAX, PTGS2, CCR7, HLA-DQB1, ITGAM, CD79A, IRF5, NRP1, HLA-DRA, CD8B, HLA-DPA1, VSIG4, CD1C
Column: main.nxml-Table_3-Immune_cell

Paper: PMC12246701
